Paper: PMC4902878
Gene lists read by software from the paper's tables and supplementary files (Rummagene). Names were converted to human gene symbols, whatever the organism studied; row order is not kept.

Column: v1.xml-Table_1-Keratins
Genes (6): KRT16 KRT10 KRT5 KRT14 KRT1 KRT17
